Paper: PMC7997954
Gene lists read by software from the paper's tables and supplementary files (Rummagene). Names were converted to human gene symbols, whatever the organism studied; row order is not kept.

Column: 41523_2021_237_MOESM2_ESM.xlsx-Supplementary_Table_1b-Col1
Caption: Supplementary Data files
Genes (306): MEST EPHB6 ARHGEF17 NAT9 STXBP6 SYT1 ADGRL4 CTNNAL1 KRTAP26-1 FAAP20 IZUMO1 ZFP37 DNAI7 CORO1A TBC1D21 BANF1 MRPS27 SYBU U2SURP KLHL9 NSD1 BCL6 PTMA ZNF319 KRT28 CTTNBP2 LARS1 KCTD12 LRRC20 ZNRF3 DLG1 TMEM232 ENTPD2 GFRA3 ETNK2 SLC52A2 BANK1 ALOX15B MITF CCL4L1 BOLA2 FCRLB SNRNP200 KCNJ13 THAP11 LIPI RUBCN TK2 VGLL1 RMI1 MAEL MAP3K7 FADD PCDHA1 ADGRG6 HLA-DRB1 SCGB1D4 MCTP1 TCEA2 CDYL AFF3 ORMDL1 PRUNE1 ZNF48 PKD2L1 XPNPEP3 MCC METTL18 RPL38 SMAD3 TJP3 ATG5 LRRN4 RPS17 TUB ACIN1 TP53TG3C ERP27 RGPD1 WDR87 OR2L13 THG1L LGI2 CHRAC1 CINP NSUN2 RAB42 CRNN SULF1 TMEM92 FAM110A RAD52 MARK1 BNIP5 RAB22A CCDC92 DUSP8 OR2T11 PRKAG3 NACA MAPK8IP3 CBX1 DYNAP TEX28 GFY SLC31A2 MRGPRF ALB F8 PRAME SIPA1L1 LGALS12 AUTS2 CCDC15 TIMM10B KATNAL2 VASN TMEM225B CCL17 ESR1 PRR16 TSPAN6 AIFM3 HLA-DQA2 EPHA8 TRMT9B HES4 PFKFB3 C9orf72 AOX1 RAB37 NENF C19orf38 CDKL1 OR4K1 ADD1 PRLR NEURL2 C1orf115 PANK1 CRTAP P2RY12 ACOX2 CAPN10 TMEM61 CACNG3 TAF1 HSD11B1 TMEM100 SRD5A1 NR1H3 DNLZ ZDHHC20 NFIB SFMBT1 RNPC3 TMEM200A VAV3 B9D1 IQUB LRIT3 TFDP2 ALDH3A1 UBD SLC28A1 ATF6 ZNF414 CEACAM6 SPIC EPHA4 PARP1 NDST1 SUN2 ONECUT1 ZFTRAF1 ACTL6B KRTAP19-4 APLN PAM PLEKHG5 TNPO1 GPER1 TTYH3 SLC7A14 POLN GAB3 SLC35B1 OR1L3 PHF11 SCN4B RMC1 CACNB4 PTBP1 ADRA1B FGF13 THY1 TECPR2 TCTN1 AKNAD1 ADGRB1 TRMT61A CYP2D6 EWSR1 OR5D13 SI HHLA2 SUSD2 ATRN AKR1C3 PSIP1 TKTL1 MS4A12 GALNT11 MBNL3 PIGG NKRF CYP2A13 ARFIP2 HIP1 MDFI CPTP CLTC MSRB1 CDC14A ARID4A SLC41A3 CCDC179 PAPSS2 MINDY1 ABI3BP KCNMB2 USP3 PTOV1 TGFBR1 KIFAP3 PSG2 AHSG RAB4A SQLE ISLR2 WDHD1 GUCA1C ZNF264 EPYC PODXL ARHGAP11B PNMA6A GPR107 OR7A17 IFT140 PRAMEF13 RBMXL2 MYT1L ADA2 CFAP107 MVB12A USP36 MAPK7 RHBDD3 NT5C3A ESRRG HMGB3 STK4 MS4A7 FAF2 GNAI3 SHMT1 GCC2 TMC1 SLC16A14 PTCD2 SELENOS FCN2 OR8J3 SLC25A19 ST13 SOX18 PLA2G2E ZNF721 BAG2 DDR1 DDX21 C1QL1 LRRC4B SOCS4 OR5B2 E2F2 UXS1 TSC22D1 SLC25A25 MED12L FAM199X HNRNPK NCK1 MFF SUN3 CDH4 ATG4C PPARA MBLAC1 KLF11 SLX1A KIAA1549L ZNF300 HMGB1 POGZ

Column: 41523_2021_237_MOESM2_ESM.xlsx-Supplementary_Table_1b-Gene_Symbol
Caption: Supplementary Data files
Genes (307): NACA TBC1D21 SELENOS SPIC KIFAP3 POLN RGPD1 SOX18 ESRRG UXS1 OR2T11 BANK1 MFF NDST1 TRMT61A KRTAP26-1 TKTL1 ZNF264 LGI2 ADGRG6 PFKFB3 ELMOD1 ATF6 NT5C3A MS4A12 AUTS2 OR4K1 TCEA2 FCN2 ARFIP2 ADA2 CAPN10 TFDP2 AKR1C3 TP53TG3C NKRF PNMA6A MAEL SRD5A1 ALDH3A1 ALB NENF MAP3K7 TEX28 PTCD2 PSIP1 EPHA8 MSRB1 ADGRL4 MEST ZNF414 SQLE CDC14A FGF13 MAPK7 HMGB1 PCDHA1 GALNT11 PARP1 TNPO1 MARK1 BAG2 PRUNE1 TUB DYNAP KLF11 NFIB GPR107 CINP TMEM92 AIFM3 RBMXL2 HLA-DQA2 DNLZ KRT28 TAF1 FAF2 HHLA2 SUN3 LRRC20 PTOV1 PLA2G2E TMEM100 SIPA1L1 TMEM61 SUN2 SCGB1D4 CTTNBP2 VGLL1 OR5D13 CFAP107 EPHB6 C1orf115 IFT140 KCNMB2 THG1L E2F2 C9orf72 MBNL3 ARHGEF17 CCDC92 ESR1 MBLAC1 NEURL2 IQUB SLC25A25 ONECUT1 FCRLB TK2 EWSR1 GCC2 HMGB3 UBD C1QL1 CDH4 HLA-DRB1 RMC1 CRNN STK4 ERP27 CACNB4 ATG4C LRIT3 CACNG3 CPTP GNAI3 LIPI TGFBR1 KATNAL2 SFMBT1 MDFI SLC52A2 THAP11 RAB37 HNRNPK ACOX2 ACTL6B AHSG PPARA AOX1 CCL4L1 ST13 SLC31A2 ENTPD2 SLC16A14 OR1L3 TMEM232 IZUMO1 ZNF319 MCC WDHD1 CRTAP NSUN2 GUCA1C CHRAC1 GAB3 DNAI7 SLC7A14 THY1 CORO1A NCK1 USP3 ATG5 ARID4A CYP2A13 ETNK2 ZNF721 TTYH3 PAM OR2L13 BNIP5 NAT9 DUSP8 F8 PAPSS2 RAB42 CDYL AFF3 OR8J3 BANF1 CDKL1 LRRN4 TMC1 BOLA2 ADGRB1 SLC28A1 KCTD12 LARS1 AKNAD1 CBX1 TJP3 TSC22D1 HES4 MS4A7 TRMT9B MVB12A SCN4B ZFTRAF1 MCTP1 TSPAN6 RMI1 HSD11B1 ZNRF3 MRGPRF BCL6 EPHA4 CCDC15 CEACAM6 SI C19orf38 RHBDD3 CCL17 ZNF48 SLC35B1 TECPR2 PODXL FAM199X PHF11 SOCS4 FAAP20 PRLR SMAD3 NSD1 USP36 SULF1 GFY TMEM200A TIMM10B STXBP6 SUSD2 MYT1L SYT1 ALOX15B PRR16 PLEKHG5 PANK1 CTNNAL1 P2RY12 TCTN1 PTMA KRTAP19-4 MRPS27 KIAA1549L RNPC3 DDR1 SLC41A3 CLTC NR1H3 RAB22A ATRN RNF227 ORMDL1 GPER1 ABI3BP ZFP37 POGZ RAD52 ACIN1 U2SURP B9D1 PSG2 SNRNP200 WDR87 PRAME CYP2D6 FAM110A RUBCN MITF ZDHHC20 XPNPEP3 APLN DLG1 RPS17 VASN MINDY1 ADRA1B RAB4A PRAMEF13 PKD2L1 SYBU SLC25A19 LGALS12 CCDC179 HIP1 FADD SLX1A ISLR2 DDX21 MED12L PRKAG3 METTL18 KLHL9 EPYC ZNF300 PTBP1 LRRC4B OR7A17 OR5B2 KCNJ13 SHMT1 GFRA3 ARHGAP11B VAV3 PIGG RPL38 ADD1 MAPK8IP3

Column: 41523_2021_237_MOESM2_ESM.xlsx-Supplementary_Table_2b-MIR554; 41523_2021_237_MOESM2_ESM.xlsx-Supplementary_Table_2b-Gene_Symbol
Caption: Supplementary Data files
Genes (214): PTPRQ SERPINI1 CELF1 WDR97 ACOT11 CHD1 PPP2R3A SNRPF GFRA1 ADCY5 HNRNPU CPO ABCA3 YWHAZ CUX1 NDUFA5 ADGRL3 NUDT22 NUDT8 FBXO48 HPGD GFOD1 L3MBTL1 MMP10 COX7A2 AGR3 ZNF358 CPT1A GRAMD1B CDC42EP2 LGR4 CDC20 ZNF585A POP1 NIT2 CRIP2 HS1BP3 ITGBL1 TMEM9 TCN2 VPS13A CAMKK2 CHEK2 OR5K4 NDUFC1 PDCD10 CYFIP2 RBFOX2 SERTAD2 FBLL1 PPM1H OR5B21 SCN2A MBD2 ZBTB10 CD207 ADAM7 MIS18BP1 PACSIN3 KIF22 COL28A1 LCP2 GPR4 LRGUK C1orf159 IP6K1 PLSCR2 ARF5 XIRP2 ZNF423 OR2W3 IKBKG ANKRD35 OXNAD1 RBPJ ARHGEF17 OR8K5 CATSPERD SCG2 TPM1 ADARB1 EMC10 TMC5 NR1H4 BCOR WDR90 TYSND1 PLSCR3 C10orf143 IGDCC3 HSPH1 GOSR1 CEP63 PNLIP DPPA4 LIMD2 DMAC2 ENAM G6PD RPS6KA3 LGALS8 PDE12 FAM162A TRPT1 FGFR1 RPS21 ETFBKMT FKBP5 DPH3 ARHGEF16 PRDM8 IFNA17 C11orf68 LHX4 C1orf174 AKR1C1 RMC1 NRBP2 DGKH PLEKHG5 CYB5A TM2D3 ARFRP1 SMIM18 CYP7A1 CC2D2B MUS81 JCHAIN SLC35G6 ERP29 FABP9 DALRD3 EXOSC8 GRIN2A ERH SLC7A8 ZGPAT DEFB114 OR4N4 ANAPC13 SLC66A2 DNAJB4 FAM221B CYSLTR2 INHBB ACP3 SNX16 UBIAD1 PHF13 TESPA1 RUNX2 TAS2R50 KIF1C DYNAP NOL11 CRACR2B LRCH1 ANGPTL1 MAP1LC3B2 INO80B WDR3 BCL3 RAPGEF4 CACNA1A SPIC SAXO1 OGFOD2 LRRC19 POU1F1 HCLS1 FGG SPTA1 UHRF1 RPL17-C18orf32 FOXP2 ING1 DCAF6 SERTAD4 STX19 ALKBH8 STIM1 GLRA3 CHRM5 ENKUR CCDC91 OR2L13 BCL7C NDUFB1 HES5 HSD11B1 SMAP1 EQTN SLC10A5 KRTAP19-7 SPATA31G1 PHLDB1 C1orf185 SESN1 ARPP21 CDH18 GAPVD1 SHOC1 NCOR1 DMD ZRANB3 OR1G1 CUTA CASP4 MED18 NOL4 SPAG1 PRXL2B MRPS2 CCDC124

Column: 41523_2021_237_MOESM2_ESM.xlsx-Supplementary_Table_3b-Col1; 41523_2021_237_MOESM2_ESM.xlsx-Supplementary_Table_3b-Gene_Symbol
Caption: Supplementary Data files
Genes (65): MED31 BCAR1 ZNF689 ADGRE5 ZFP36L1 PUDP HSP90AA1 ZBTB48 B4GALNT1 SURF1 C6orf120 RAPGEF4 C17orf100 GDPGP1 SLC22A17 SLC3A2 RALB DNMT3A SCAND1 AKT1S1 CIB1 WDR20 YWHAZ OR4S2 SH3BP5L CALY TRIM41 SURF2 RHOC CERS2 RELA GSTT2 OPTN TMEM265 MFAP3L MOAP1 ITPRIPL2 EGR1 RAB35 STX16 CWF19L1 LYSET SOCS3 TM2D3 SCRIB CLPTM1 AFDN RIF1 HDGFL2 ATXN10 SSBP2 ERO1A OTUD1 CNOT6 MAN1B1 PGBD5 OR4P4 NSUN4 SRSF4 ZNF554 JAM3 PGAP2 ATP5MC3 MBD6 JHY

Column: 41523_2021_237_MOESM2_ESM.xlsx-Supplementary_Table_5b-Col1
Caption: Supplementary Data files
Genes (358): MSANTD3 CLIP2 PMS1 AKT3 METTL25 CIBAR2 MAD2L2 DGKE PON2 PRH1 MROH1 NAV2 ARRB1 IL11 ABR NSMCE2 MOAP1 GNG2 LRRK2 ANKRD11 HGS GTPBP3 ZDHHC1 PLCG2 MYOCD NET1 ZNF341 MRPL49 DUSP28 WDR82 ZNF665 POU2F1 FBXW7 TBXA2R TECTA ARAP3 PEAK3 PDLIM7 ATXN10 ATPAF2 A2ML1 P2RY8 MDH2 DDX6 NFKBIB CCN2 LYSET MUSK NDUFS3 BDNF RNASEH2A SURF1 TMED8 PLXNA3 HSP90AA1 TPTEP2-CSNK1E SLC22A17 CLU MAGEH1 CALM2 ACOT8 C10orf67 DRC8 ARL16 COL4A5 ESRRG GATAD2A CHPT1 GCNT1 ZRANB3 STX16 HMG20A RALB RHPN2 SLA HSPA2 UBAC2 ANO10 FAM43A MIS18BP1 FNTA C6orf120 ZNF729 GOLM1 ZNF554 PROSER2 ALKBH6 TMEM225B C19orf67 FIZ1 HAS3 LEMD3 LMO1 IL6R ENAH ZDHHC15 LMF2 ABL1 POLK ACSF3 GAPDH RCC1L PUS1 PSD2 PLBD1 CTF1 TADA2A DOK4 TMC2 RDH14 ASB17 ZNF749 PIP5K1C HTATIP2 CDC42EP5 GOLGA8G INTS7 ITPRIPL2 SOX8 MBD6 GID4 SURF2 ZPBP C6orf118 TRIM41 APC EEF1A1 ATP5MC3 CMPK1 PEAK1 ADGRE5 OR4K13 CDC14B RUNX2 UBA3 SMIM29 CCKBR CDC123 FEZ1 DCHS1 CXorf66 TMEM179B CSRNP1 PDIA3 NAPEPLD ERCC1 ADIPOR1 SLC1A5 LRR1 ATF3 UXT FGD6 ATP6V1G3 CIC MDFI GFM2 ACSM5 RHOC TBX15 DEFA4 C19orf84 TNPO1 TFR2 EMSY SGK1 FOXE1 PTPN21 LRRC56 IL18RAP CCDC59 QTRT1 IFNK H4C14 DAZAP1 ZGRF1 FGF4 CIB1 LSM5 CCDC51 MAP3K1 PDE4B VCF2 CTNNB1 CLK2 HAUS8 ERN1 FFAR3 MICU2 DACH2 HEATR3 PMP2 TPI1 DCAKD DIMT1 ENC1 CCNA1 MAPKAPK5 TAS2R43 AFDN APOO CALY CRISP3 PCED1A ANO8 PSMB8 LHX6 TMEM192 THBD WASHC5 MIXL1 PAM16 BCAR1 LTBP4 ZFP3 MAP4K4 SPSB3 ECH1 PIK3CA USP8 DNAJC21 MGAT4A ZNF689 TRAM1 SPAG1 SLC25A33 SPANXA1 CCNT1 TM2D3 IGFBP2 LMF1 DNM2 RING1 STIM2 SUSD4 NPTN JMJD8 RGS7BP SNX2 HFE AKT1S1 LARP6 CNN3 PTGER4 CDH22 DCC TRMT1 BEST2 ANKRD22 APBA3 C4orf51 ETV6 SFTA2 ELOVL1 CCDC34 KRI1 C17orf67 PLCXD1 JAM3 DNMT3A EPOP NELFA ADCYAP1 PHF23 MTX1 CKB CHAF1A COL4A6 BABAM1 UNC13B BOD1L1 OR5D14 CNNM2 FKBP14 KBTBD4 PTTG1 MRPL12 STYXL1 GPX4 SHC4 SNRPB STAU1 TUBGCP5 LYST NNT SLC3A2 HYCC2 ROCK2 TK2 PYCR2 CCSER2 AP3D1 SPG7 HLA-F IKZF1 SPATA31C2 ATOSB PDZK1IP1 YY1AP1 SLC25A1 SPMAP2L FAM107A FUT1 CD63 SLC4A8 SMAD1 CLDN1 CWF19L1 NXF3 SLX4IP GPIHBP1 SH2B1 SIRAL2 DRC1 PSMC3 GSK3B KCNH4 GDPGP1 EMC4 EIF1AX MYH3 DIS3L HNRNPUL1 CA2 RIF1 RPL7 NDUFB3 FAH ADCY2 TAS2R46 SOCS5 FARP1 GOSR1 FAU HOXC13 RNPEP NCAPH2 LARP7 LRP12 LGALSL TSSC4 MFAP3L KIF21B ZNF814 FSD1L CNGA4 TRAF4 BRCA1 OPCML BRCC3 SCAND1 WDR20 PEX12 CDYL2 MED11 TPM4 CXorf58 HDGFL1 HNF4A

Column: 41523_2021_237_MOESM2_ESM.xlsx-Supplementary_Table_5b-Gene_Symbol
Caption: Supplementary Data files
Genes (358): KBTBD4 C17orf67 ASB17 PDZK1IP1 ENAH STIM2 H4C14 GAPDH TPM4 SOX8 MAP4K4 CCDC34 PON2 FAU IFNK ATXN10 CLDN1 GPIHBP1 EPOP RALB OR4K13 SUSD4 TRAF4 LARP7 HMG20A FOXE1 ACSM5 HAS3 GTPBP3 LYSET TECTA CKB GFM2 SLA ADGRE5 MIS18BP1 EMSY ARAP3 PIK3CA APC ZPBP CDYL2 ZNF814 OPCML TM2D3 COL4A6 CDC42EP5 RHPN2 KIF21B THBD GCNT1 CA2 SGK1 ZRANB3 CHPT1 ENC1 FKBP14 TRIM41 IL18RAP CTF1 SNRPB CWF19L1 MDFI BABAM1 BRCA1 SLC1A5 DAZAP1 TSSC4 DNMT3A DCAKD PTGER4 DDX6 CCN2 PTPN21 SMIM29 RGS7BP TMED8 MGAT4A BRCC3 C6orf118 ZNF341 LRRC56 PIP5K1C POU2F1 PEX12 PAM16 SLC3A2 SLC4A8 SPG7 CALY PRH1 NDUFB3 DIMT1 UXT STAU1 IL6R ZDHHC15 CCNT1 FAM43A SOCS5 DCHS1 PROSER2 CMPK1 KCNH4 ZNF729 PDIA3 MUSK ROCK2 ALKBH6 CHAF1A RHOC AFDN MDH2 AKT1S1 TAS2R43 GID4 MIXL1 MAGEH1 TAS2R46 PUS1 ERN1 LRP12 BCAR1 CALM2 ATP5MC3 ATPAF2 TK2 GDPGP1 FGD6 CLK2 FIZ1 SLC25A1 HAUS8 SMAD1 ABR TMC2 MAPKAPK5 SPSB3 PSMC3 HNRNPUL1 DACH2 CIC ESRRG ADCYAP1 SFTA2 HOXC13 CCDC51 LTBP4 TNPO1 ERCC1 SIRAL2 ZNF665 ACSF3 PEAK1 ABL1 PDLIM7 QTRT1 BOD1L1 SURF2 NFKBIB SLC25A33 HLA-F TPTEP2-CSNK1E MED11 LMF2 PCED1A A2ML1 RUNX2 WDR20 ITPRIPL2 HFE FGF4 ATOSB GPX4 C19orf84 BDNF NAPEPLD MTX1 CXorf66 CCNA1 DNM2 EIF1AX SLC22A17 ZGRF1 C4orf51 ATF3 CSRNP1 INTS7 DIS3L TRAM1 PEAK3 LMO1 GSK3B CXorf58 GNG2 DGKE PMS1 C19orf67 PSD2 PLXNA3 DEFA4 COL4A5 ANO8 MRPL49 SPMAP2L UBAC2 NCAPH2 ARRB1 RNASEH2A TRMT1 CDC14B CNN3 PYCR2 FUT1 VCF2 STX16 TMEM179B ACOT8 MICU2 HDGFL1 RIF1 OR5D14 SLX4IP IKZF1 TBXA2R YY1AP1 GATAD2A CTNNB1 C6orf120 ANKRD22 KRI1 TMEM192 MROH1 MRPL12 DUSP28 MBD6 NXF3 SPAG1 LSM5 SNX2 ZFP3 SH2B1 CLU APOO POLK IL11 ZDHHC1 RING1 TPI1 CIB1 RPL7 PLCG2 LARP6 AP3D1 SURF1 FNTA FEZ1 FFAR3 CCKBR CDH22 FBXW7 METTL25 HSPA2 CCDC59 ETV6 IGFBP2 CNGA4 UBA3 EEF1A1 SHC4 MAP3K1 MOAP1 PDE4B WASHC5 DRC8 DRC1 PLCXD1 ANKRD11 ADCY2 TFR2 MYOCD CRISP3 JAM3 ZNF749 LRRK2 HGS JMJD8 CIBAR2 MSANTD3 ANO10 SCAND1 SPANXA1 EMC4 ZNF554 FAM107A WDR82 RCC1L NAV2 SPATA31C2 FSD1L P2RY8 GOLGA8G USP8 BEST2 NELFA GOSR1 LEMD3 LYST PLBD1 ARL16 NDUFS3 GOLM1 HTATIP2 STYXL1 TBX15 ZNF689 NPTN LMF1 LRR1 CNNM2 ECH1 HSP90AA1 UNC13B CD63 ATP6V1G3 TADA2A ADIPOR1 CCSER2 MAD2L2 HEATR3 HYCC2 C10orf67 MFAP3L PHF23 APBA3 DOK4 RDH14 DNAJC21 MYH3 H2BC8 NET1 TUBGCP5 PTTG1 DCC NSMCE2 HNF4A FAH PMP2 ELOVL1 FARP1 NNT RNPEP LGALSL AKT3 CDC123 LHX6 PSMB8 CLIP2

Column: 41523_2021_237_MOESM2_ESM.xlsx-Supplementary_Table_6c-C1orf122
Caption: Supplementary Data files
Genes (75): ADGRE1 ST3GAL1 NLGN4X MIA ZNF565 PRICKLE3 IGFLR1 RMDN1 CRPPA ALG6 PNOC APIP PARVB RBM15B SEPTIN5 IKZF3 ATOSA XIAP LRRC9 ITIH4 GABPA RHEX PPIH DIAPH2 ARHGEF9 FOXO3 RFFL SUMF1 NEK8 OS9 LRRC27 ARMCX4 EIPR1 TAF4B SPATA2 LDHAL6A ITGA9 TAS2R40 SUCLG2 TLX2 TRMT10B ZC3H12C PAPLN ELAC1 CLU PHGR1 TRAPPC2L SH3D19 MEFV FBXL2 ZNF716 KCNQ3 SLC24A3 LOC728743 FBXL18 ZNF624 SMIM8 DEPP1 ELAPOR2 GABRB2 GCN1 TRAPPC4 CCT6A LIN28A RXRA GCNT1 PDE2A MORN4 PTPRS OLFM4 FAM217B TNFRSF10C RPS25 MFSD2A DYNLRB2

Column: 41523_2021_237_MOESM2_ESM.xlsx-Supplementary_Table_6c-Gene_Symbol
Caption: Supplementary Data files
Genes (76): OLFM4 DEPP1 GCNT1 SEPTIN5 ARHGEF9 ITIH4 TRAPPC2L ARMCX4 PTPRS EIPR1 PHGR1 RXRA NLGN4X ZC3H12C FAM217B SPATA2 IGFLR1 ZNF565 ELAC1 TNFRSF10C TRMT10B TAS2R40 RMDN1 PNOC GCN1 BHLHE40 PARVB ATOSA IKZF3 SLC24A3 LOC728743 CCT6A ADGRE1 RPS25 CLU LIN28A LRRC9 FBXL2 TAF4B ZNF624 MFSD2A ELAPOR2 PAPLN ITGA9 CRPPA DYNLRB2 SMIM8 OS9 PPIH GABPA NEK8 PDE2A ZNF716 ALG6 FBXL18 XIAP LDHAL6A SH3D19 LRRC27 SUCLG2 RFFL GABRB2 FOXO3 TLX2 APIP KCNQ3 TRAPPC4 MEFV RHEX MIA SUMF1 RBM15B ST3GAL1 DIAPH2 PRICKLE3 MORN4

Column: 41523_2021_237_MOESM2_ESM.xlsx-Supplementary_Table_6d-PTCHD2; 41523_2021_237_MOESM2_ESM.xlsx-Supplementary_Table_6d-Gene_Symbol
Caption: Supplementary Data files
Genes (81): SLC39A12 BCL2L2 SPINK5 PCDHB14 SLC39A5 LACTB OSBPL1A KPRP FTMT COQ3 HIP1 CDC14B KIF6 AEN PCLO CACNG2 UBQLN3 KIAA1586 HTR2A ATP13A4 SORBS2 ARL6IP4 MSR1 TM9SF1 ZNF888 CLEC6A GTF2F2 ZNF444 NOL4 ACVR1C YPEL4 SAMD3 TNF FBXO31 OR5M1 SLC47A2 SESTD1 WTIP GRPEL1 CAB39L DGCR6L MYBPC1 LATS1 UBE2D3 PCBD1 TMEM178A WWC2 OR8K5 ANGPT2 CELF1 LRRN3 IFNA4 ORAI2 GPSM3 LEUTX RLN3 SHISA4 RASAL3 STXBP5L MGAT5 ODAM SLC39A13 MAFB ELF1 GALP LSM11 SLC35G1 CD70 ORAI3 PRDM9 GALNT7 ARHGEF2 MYEOV PEX5 CERS1 PCDHGA6 A2ML1 CD163L1 KRTAP12-3 PCDHGA10 KERA

Column: 41523_2021_237_MOESM2_ESM.xlsx-Supplementary_Table_8a-Unnamed_1
Caption: Supplementary Data files
Genes (258): SNX19 CD7 KCNAB3 GJD3 GLS2 ARHGEF6 SATB2 RAD54B SLITRK1 CRTAC1 PDAP1 CCDC138 CD58 CLEC18C ERBB4 MLLT10 VTI1A COX17 ZNF410 BRCA1 IMPA1 RBM7 DDX43 NKX1-1 RFFL PPM1L PRDX3 SLC25A45 SYCP2 TGFB3 MEIKIN TSSC4 TEX10 ZNRF1 BUD31 TPH2 HIF1A KLHL3 AP1M2 SKAP1 CYP2C18 CSPG4 ANXA6 CFAP69 SCN9A PRRT1 H2AZ1 XXYLT1 KIAA1586 TMEM121B PAWR CDYL2 RPL19 RIPK2 LRFN5 ACOT7 SELPLG D2HGDH PPP3CC SEC24A HARS2 GLRA2 FFAR3 MED1 CENPC GEMIN5 STOM PLPPR2 PPP2CA SMIM9 POLD2 EZR CDY2A GXYLT2 TSLIG2 DISP1 GPAA1 OR10AG1 TCP11L1 LSM12 SLC48A1 PRKD2 GRSF1 ITPR3 PRSS36 JMJD8 ZNF540 EDIL3 SLC2A7 WDR46 MRM3 ADAM23 KCNAB2 CNOT8 ACTR1B ATP6V1G1 FAP TACC2 DNAJC12 GPBP1 PPP2R2C PIK3CG TRPV1 DHRS7B LEFTY2 SLC35B2 BTBD9 ZNF548 NDUFAF6 PCIF1 WDR12 WSB1 PIMREG DYTN ARPP21 BATF3 RNF111 SRXN1 JOSD2 NFU1 TCAF1 VIPR1 SLC11A2 BCL2L10 OR5B3 ISYNA1 VCF2 FLI1 RAD21 OSMR GALNTL5 SMG9 UBAP2 ERN1 C6orf132 ZNF571 LRRC4C GABRD N4BP2L2 CFAP210 SNTN EHMT1 UTP23 RGS10 PSME3IP1 BAIAP3 TAMALIN C11orf71 FBLL1 CHRDL2 TRMT1L SYT17 SKIC2 SLC4A11 AIF1 RFX4 MRPS24 PAX6 HMGCR U2AF1L4 ATP6V1H RPS5 NELFE IDO1 ADAMTS14 SPRY1 CDK5RAP2 DYRK4 ZNF564 MFAP1 CDCA5 BLOC1S3 ACTR10 OTOP1 TBCE ASB6 HTRA1 AKAP4 ERICH2 MAT2B SMYD5 PCDHGA7 ZSWIM9 CKAP2 PFDN6 REV1 KANSL3 DUSP23 RPS29 ZC3H7A PTGES3L-AARSD1 CCT6A PLEKHH2 HPSE TGIF1 UFSP1 CCNA1 RPS6KB1 CAV1 GAB1 KCNK4 GH2 GPR135 SLC35A1 CLIC6 RUNX1T1 ATF7IP KLC1 OSER1 FOXRED2 RCOR3 RAB27B TMEM219 SMC2 PSPH ABHD8 C19orf47 RANBP1 SMAP2 CDY2B ZNF385C OR5T2 ELF1 EIF3K SAP25 PYGO2 ZP3 HARS1 TLE4 UBR2 HMGB1 HYCC1 ZNF354A MEF2D PLD1 PGM5 SCAMP2 RBM18 SMAD6 LAP3 RERE OTUD7B LHX5 MGAT1 CTSZ ANXA9 HIC1 TIMELESS TUBD1 PARL PROK2 ZGLP1 ZNF680 ABAT LRRK1 CARF NRIP3 KCNK13

Column: 41523_2021_237_MOESM2_ESM.xlsx-Supplementary_Table_8b-Col1; 41523_2021_237_MOESM2_ESM.xlsx-Supplementary_Table_8b-Gene_Symbol
Caption: Supplementary Data files
Genes (163): ISYNA1 WDR12 GRSF1 SEC24A ERBB4 ASB6 FFAR3 ELF1 SMIM9 RFX4 ANXA9 KCNAB2 PGM5 CTSZ C19orf47 OR5T2 ZNRF1 HIC1 PRKD2 TCAF1 ZNF385C KIAA1586 KCNAB3 PLPPR2 ZSWIM9 SMYD5 EHMT1 STOM GALNTL5 SLC2A7 CCDC138 ATP6V1G1 AKAP4 PPM1L WSB1 LHX5 TIMELESS ADAMTS14 ERICH2 CRTAC1 ATF7IP PIMREG BRCA1 ITPR3 MEIKIN GJD3 OSMR ARPP21 TCP11L1 RAD54B MED1 LRRC4C CSPG4 SLC11A2 UBAP2 SNTN SKIC2 D2HGDH ADAM23 PCIF1 RUNX1T1 NELFE SMAD6 ZNF540 LEFTY2 LAP3 ACTR10 CNOT8 UFSP1 TEX10 GPAA1 PSME3IP1 CDCA5 PRRT1 ZNF548 RBM18 ATP6V1H SLC35A1 MAT2B PRDX3 ACOT7 ZNF354A DHRS7B H2AZ1 BATF3 RCOR3 CDY2A UTP23 HMGB1 GABRD POLD2 SELPLG NDUFAF6 CYP2C18 SAP25 TSSC4 ZNF680 ABHD8 FBLL1 VCF2 HIF1A OR5B3 SCN9A PLEKHH2 CARF ZC3H7A CLIC6 CDY2B C6orf132 PAWR PIK3CG RAD21 TLE4 SKAP1 TACC2 SLC35B2 OTUD7B ZP3 ARHGEF6 TSLIG2 CDYL2 CKAP2 TGFB3 SYT17 GLRA2 N4BP2L2 RFFL JOSD2 CENPC HTRA1 CD7 GPBP1 CLEC18C SPRY1 BAIAP3 AP1M2 ZGLP1 RAB27B BCL2L10 TPH2 PARL SNX19 PCDHGA7 ERN1 PYGO2 GAB1 ANXA6 RIPK2 SLC25A45 RGS10 KLHL3 HPSE CHRDL2 ZNF571 GH2 DUSP23 NRIP3 PRSS36 CFAP69 OSER1 BTBD9 TRPV1 KANSL3

Column: 41523_2021_237_MOESM2_ESM.xlsx-Supplementary_Table_8c-Col1; 41523_2021_237_MOESM2_ESM.xlsx-Supplementary_Table_8c-Gene_Symbol
Caption: Supplementary Data files
Genes (95): GEMIN5 KCNK13 C11orf71 PAX6 OTOP1 RANBP1 ABAT VTI1A PLD1 ZNF410 CDK5RAP2 ACTR1B HMGCR BLOC1S3 DDX43 FLI1 MGAT1 KLC1 SLC48A1 DYTN MRPS24 HYCC1 NKX1-1 RERE EZR HARS1 DISP1 PPP2CA TAMALIN TBCE MLLT10 COX17 GXYLT2 LRFN5 GLS2 U2AF1L4 JMJD8 TUBD1 ZNF564 LSM12 SMAP2 CCT6A KCNK4 PPP2R2C TGIF1 WDR46 TMEM219 IMPA1 SMC2 DYRK4 PPP3CC FOXRED2 MEF2D PTGES3L-AARSD1 PFDN6 TRMT1L PROK2 DNAJC12 LRRK1 HARS2 REV1 RPS29 SATB2 RPL19 MRM3 XXYLT1 VIPR1 SMG9 OR10AG1 CCNA1 SCAMP2 PSPH GPR135 RBM7 CFAP210 MFAP1 EIF3K PDAP1 SLC4A11 CAV1 NFU1 CD58 RNF111 SLITRK1 IDO1 UBR2 RPS5 EDIL3 SRXN1 AIF1 FAP RPS6KB1 BUD31 SYCP2 TMEM121B
